Paper: PMC4450512
Gene lists read by software from the paper's tables and supplementary files (Rummagene). Names were converted to human gene symbols, whatever the organism studied; row order is not kept.

Column: elife07186s003.xlsx-1hr-Gene; elife07186s003.xlsx-1hr-Gene_1; elife07186s003.xlsx-1hr-Gene_2; elife07186s003.xlsx-1hr-Gene_3; elife07186s002.xlsx-ComparedToUntreated-1_hr_upregulated
Caption: greater MEK/ERK dependence than PI3K dependence, while PDGF responsive genes exhibit the opposite relationship (**Supplementary File 3**)  Inhibitor dependence for RTK target genes.DOI: http://dx.doi.org/10.7554/eLife.07186.016
Genes (111): ANKRD1, ARC, ARID3B, ARID5A, ARL4C, ATF3, BDNF, BHLHE40, BTG2, C3orf52, CCN1, CCN2, CEBPB, CITED2, CSRNP1, DNAJB1, DUSP1, DUSP10, DUSP4, DUSP5, DUSP6, EGR1, EGR2, EGR3, EGR4, EPHA2, EREG, ERRFI1, F2RL1, F3, FAM110C, FHL3, FOS, FOSB, FOSL1, FOSL2, GCNT2, GEM, H1-3, HBEGF, HES1, HOMER1, IER2, IER3, IER5, IER5L, IFRD1, INSIG1, IRF2BP2, IRF2BPL, JUN, JUNB, KCTD11, KLF10, KLF4, KLF6, KLF9, KLHDC8A, LFNG, LIF, MAFF, MAFK, MAP3K14, MIDEAS, MNT, MOB3A, MYC, MYCN, NAB2, NFIL3, NIPAL1, NOCT, NR4A1, NR4A3, NUAK2, OTUD1, PARD6B, PER1, PHLDA1, PIM1, PIM3, PLAU, PLAUR, PLK3, PLOD3, PPP1R15A, PTGS2, RGS16, RHOB, SDC4, SEMA7A, SERPINE1, SERTAD1, SGK1, SKIL, SLC25A25, SLC2A1, SMAD7, SPRY2, SPRY4, SRF, STK40, TCIM, TGIF1, TNFSF18, TRIB1, VASN, ZC3H12A, ZFP36, ZFP36L2, ZSWIM4

Column: elife07186s003.xlsx-1hr-PDGF_PD_down
Genes (28): ARL4C, BHLHE40, CCN2, DUSP4, DUSP5, DUSP6, EGR2, EGR3, EGR4, EPHA2, HES1, IER2, IER5L, KLHDC8A, LIF, MAFF, MYC, NAB2, PHLDA1, PLK3, PLOD3, RGS16, SLC25A25, SMAD7, SPRY2, SPRY4, TNFSF18, ZFP36L2

Column: elife07186s003.xlsx-1hr-PDGF_PD_up
Genes (8): ATF3, CSRNP1, FOSL2, GEM, JUN, NFIL3, NR4A3, PPP1R15A

Column: elife07186s003.xlsx-1hr-PDGF_LY_down
Genes (29): ANKRD1, ARL4C, BHLHE40, CCN2, CSRNP1, EGR4, EPHA2, F2RL1, F3, FHL3, IER5, KCTD11, KLHDC8A, LIF, MOB3A, MYC, NOCT, PARD6B, PHLDA1, PLAU, RGS16, SERPINE1, SLC25A25, SLC2A1, SMAD7, SPRY4, SRF, TNFSF18, ZC3H12A

Column: elife07186s003.xlsx-1hr-PDGF_LY_up
Genes (9): ARID3B, C3orf52, EGR3, H1-3, NR4A3, SDC4, SKIL, VASN, ZSWIM4

Column: elife07186s003.xlsx-1hr-FGF_PD_down
Genes (49): ARC, ARID3B, BHLHE40, DNAJB1, DUSP4, DUSP5, DUSP6, EGR1, EGR2, EGR3, EGR4, EPHA2, EREG, ERRFI1, F2RL1, F3, FOS, FOSB, GCNT2, HBEGF, HES1, HOMER1, IER2, IER5L, IRF2BP2, IRF2BPL, JUNB, KCTD11, KLF10, KLHDC8A, LFNG, MAFF, MAP3K14, MYC, MYCN, NOCT, PARD6B, PHLDA1, PIM3, PLK3, SEMA7A, SERTAD1, SMAD7, SPRY2, SPRY4, TCIM, TRIB1, ZFP36L2, ZSWIM4

Column: elife07186s003.xlsx-1hr-FGF_LY_down
Genes (18): ANKRD1, ARL4C, BHLHE40, F2RL1, F3, GCNT2, IER5L, KCTD11, KLHDC8A, MOB3A, MYCN, PARD6B, PLAU, SLC25A25, SLC2A1, SPRY4, SRF, ZC3H12A

Column: elife07186s003.xlsx-1hr-FGF_LY_up
Genes (34): ARC, ARID3B, ARID5A, ATF3, BTG2, C3orf52, DNAJB1, DUSP6, EGR1, EGR2, EGR3, FAM110C, FOS, FOSB, H1-3, HOMER1, IER2, IER3, IFRD1, IRF2BP2, JUN, JUNB, KLF9, MYC, NR4A1, NR4A3, OTUD1, PIM1, PPP1R15A, SDC4, TRIB1, VASN, ZFP36, ZSWIM4

Column: elife07186s003.xlsx-4hrPDGF-Gene; elife07186s003.xlsx-4hrPDGF-Gene_1; elife07186s002.xlsx-4hrComparison-4_hr_PDGF_up
Genes (306): ABCA1, ABCD1, ABHD14B, ACAA1, ACVR2B, ADAMTS1, ADAMTS15, ADAMTS5, ADAMTS7, ADCY1, ADRA2A, AFF3, ALX1, AMOTL2, AMT, ANAPC13, ANKRD44, APBB1, APEH, APH1B, ARHGEF19, ARHGEF6, ARMCX4, ARMCX6, ARTN, ASAP3, ATG16L2, ATOH8, ATP13A2, ATP6AP1, AUTS2, BBOX1, BCL9L, BCORL1, BMF, BMP3, C11orf87, CACNB2, CACNB3, CAPN5, CAPN6, CBX8, CCN5, CDC42EP2, CELF5, CFP, CHST15, CLK3, CLMN, CNNM2, COMMD4, COX7A2, COX7B, CRABP1, CRYAB, CSDC2, CYB561D2, DACT1, DACT3, DCAF12L2, DENND4A, DHRS3, DIPK1C, DIXDC1, DRP2, DYRK1B, DZIP1L, EBP, EEF2K, EFNA4, EIF2S3, ELK1, EMD, ENTPD3, EPHB3, FAM3A, FAM50A, FAM53B, FAS, FAT4, FBXL7, FGF18, FGFR2, FIGN, FOXC1, FOXL2, FOXO4, FRY, FZD2, G0S2, GAB1, GADD45B, GAS1, GDI1, GFRA2, GLI2, GNAI2, GPR156, GPR157, GPR173, GPRIN3, GPX1, HDAC11, HDAC5, HES6, HEXA, HMG20A, HMGCLL1, HS3ST6, HSD17B10, HYAL2, HYKK, ID1, ID2, ID3, IDH3G, IFFO1, IGDCC4, IL15, INHA, INSC, INSL6, INTS6L, IP6K1, IP6K2, JAK3, KAZALD1, KCND1, KCNE4, KCNJ2, KCTD8, KDM5C, KDM6A, KIF21B, KIFC2, KLF15, KLHDC7A, KLHL13, KLHL18, KLHL29, KLHL38, KMT5C, L1CAM, LAMB2, LARS2, LENG8, LIMS2, LINGO1, LMCD1, LMTK3, LOXL1, LPAR4, LRRC75B, MAB21L3, MAGED1, MAGEE1, MAGEH1, MAOA, MAP2K6, MAPKAPK3, MED12, MEF2C, MEGF9, MMP11, MOB3B, MON1A, MPI, MPPED2, MRAS, MRGPRE, MTHFS, MTSS1, MTUS2, MXD1, MXD4, MYLIP, MYOG, MZF1, NCKIPSD, NDUFA1, NDUFAF3, NFIX, NHSL1, NICN1, NKD1, NME6, NOTCH3, NPRL2, NSDHL, NUDT11, NYNRIN, OGT, OLFML1, OSR1, P2RX6, P2RY6, P4HTM, PALM3, PALMD, PARP3, PCCB, PDK2, PDZRN4, PEG3, PGRMC1, PHIP, PIAS1, PIDD1, PIF1, PIK3C2B, PIK3R3, PIK3R4, PLCD1, PLEKHA7, PLXNA3, PLXNB1, PMP22, POMGNT2, POU3F3, POU3F4, PPCDC, PPP1R3C, PRAF2, PRICKLE1, PRMT2IP, PRPS2, PRRT2, PRSS35, PTPN23, PTX3, PYGO1, RAB27A, RAB3IL1, RAB9A, RASL11B, RASSF4, RASSF9, RBM15B, RBM5, RBP1, RCSD1, RGCC, RGMA, RIMS2, RIN2, RNF144B, RNF167, RSPO2, RSPO3, RTL3, RTL8C, SEMA3F, SERPINB9, SHISA2, SIX5, SKIDA1, SLC22A17, SLC25A38, SLC27A3, SLC7A2, SLC7A3, SLITRK5, SMAD6, SMAD9, SNAPC5, SNX33, SOX9, STAC, STARD8, TBL1X, TBXA2R, TCEA3, TCEAL5, TCEAL6, TCTA, TET1, TIMM17B, TLE2, TLR7, TMEM119, TMEM35A, TMT1A, TOX, TRAFD1, TRAK1, TSPAN3, TSPAN7, TSPYL2, TWF2, TXNIP, UBQLN2, UQCRC1, USP11, VEGFD, VSIR, WDR45, WNT16, WNT9A, WSCD2, YPEL2, ZC2HC1C, ZFR2, ZNF395, ZNF467, ZNF503, ZNF579

Column: elife07186s003.xlsx-4hrPDGF-PDGF-PD_up
Genes (52): ABCA1, ACAA1, ADAMTS15, ARMCX6, ARTN, ASAP3, ATG16L2, AUTS2, BMF, CACNB3, CBX8, CLK3, CLMN, DACT1, DENND4A, DIXDC1, EFNA4, FAM53B, FAT4, GAS1, GPR156, GPR173, IFFO1, INSL6, KCNE4, LAMB2, LRRC75B, MAGED1, MEGF9, MMP11, MTSS1, MXD1, NFIX, NYNRIN, OSR1, PHIP, PIAS1, PTPN23, RASL11B, RGMA, RIN2, RSPO2, SKIDA1, SMAD9, TCEAL5, TCEAL6, TET1, TMT1A, WDR45, WNT16, ZC2HC1C, ZNF467

Column: elife07186s003.xlsx-4hrPDGF-PDGF-PD_down
Genes (27): CAPN5, CHST15, COX7A2, DACT3, DCAF12L2, EIF2S3, FOXC1, FOXL2, GPX1, ID1, KDM5C, LINGO1, LPAR4, MAPKAPK3, MPPED2, MTHFS, MYLIP, POMGNT2, PRMT2IP, PRPS2, RSPO3, RTL8B, SHISA2, SLC27A3, SOX9, TOX, TWF2

Column: elife07186s003.xlsx-4hrPDGF-PDGF-LY_up
Genes (53): ABCA1, ACAA1, AMOTL2, AMT, APH1B, ARMCX6, ASAP3, ATG16L2, C11orf87, CACNB3, CLK3, CNNM2, EFNA4, FGF18, FOXO4, GPR157, HDAC11, HMG20A, IGDCC4, INHA, INTS6L, IP6K1, IP6K2, JAK3, KCNJ2, LAMB2, LENG8, MED12, MTHFS, MTSS1, MXD1, MYLIP, NFIX, PDK2, PHIP, PIAS1, PIK3R4, PLXNA3, PRSS35, RBM5, RIN2, RNF167, SNX33, TBL1X, TCTA, TRAFD1, TXNIP, USP11, WDR45, YPEL2, ZFR2, ZNF395, ZNF467

Column: elife07186s003.xlsx-4hrPDGF-PDGF-LY_down
Genes (84): ADAMTS1, ADAMTS5, ADCY1, ARHGEF19, ARMCX4, ARTN, BMP3, CELF5, COMMD4, COX7A2, CRYAB, CSDC2, CYB561D2, DACT3, DCAF12L2, DHRS3, DIPK1C, DZIP1L, EBP, EIF2S3, ELK1, EMD, FRY, FZD2, G0S2, GFRA2, GLI2, GPRIN3, GPX1, HS3ST6, INSC, KDM5C, KIF21B, KLHDC7A, KLHL38, LIMS2, LINGO1, LMCD1, LMTK3, LPAR4, LRRC75B, MAB21L3, MAGEH1, MAP2K6, MAPKAPK3, MOB3B, MON1A, MTUS2, NDUFAF3, NHSL1, NME6, NSDHL, OSR1, PALM3, PARP3, PDZRN4, PIDD1, PIF1, PIK3C2B, PIK3R3, PLXNB1, PMP22, PRICKLE1, PRMT2IP, PRPS2, RAB27A, RAB9A, RASSF4, RBM15B, RSPO3, RTL8B, SERPINB9, SHISA2, SLC27A3, SLITRK5, SMAD6, SMAD9, SOX9, STAC, TBXA2R, TLR7, TMEM119, TSPAN7, WSCD2

Column: elife07186s003.xlsx-4hrFGF-Gene; elife07186s003.xlsx-4hrFGF-Gene_1; elife07186s002.xlsx-4hrComparison-4_hr_FGF_up
Genes (383): ABL2, ADAM12, ADAM19, ADAMTS8, ADORA2B, ALDH1A3, ANGPTL4, ANKH, ANKRD1, ANKRD28, ANO1, APLN, AQP5, ARC, AREG, ARF6, ARHGAP22, ARID5A, ARL4C, ARSJ, ATP1B1, ATP8B1, B3GNT2, BCAR3, BCL10, BDKRB2, BDNF, BDP1, BHLHE40, BMAL1, BRINP1, CAMK1D, CAV2, CCN1, CCN2, CCND1, CCNYL1, CD34, CD44, CDK17, CDK18, CFLAR, CH25H, CHCHD4, CLDN4, CMTR2, CNNM4, CRCT1, CTDP1, CTTNBP2NL, CX3CL1, CYTH3, DAPK2, DDX21, DHRS9, DIMT1, DKK2, DMP1, DOCK4, DOCK5, DOK1, DUSP1, DUSP10, DUSP4, DUSP5, DUSP6, DYRK3, EAF1, EEA1, EGR1, EGR2, EGR3, EHD4, EIF1AX, ELFN1, ELK3, EMP1, ENPP1, EPHA2, EPS8, EREG, ERRFI1, ESF1, ETV1, ETV4, ETV5, EVA1A, EXT1, F2R, F2RL1, F3, FAM110C, FAM167A, FBXO28, FGD3, FGD6, FHDC1, FHL2, FKBP5, FLRT2, FLT4, FMN1, FOS, FOSB, FOSL1, FOXG1, FOXN2, FOXS1, GALNT3, GCNT1, GCNT2, GCNT4, GEMIN5, GFOD1, GFPT2, GJB2, GJB3, GLYAT, GRAMD4, GREM2, GRWD1, GTPBP4, HBEGF, HEATR1, HECTD2, HIVEP2, HIVEP3, HK2, HMGA1, HOMER1, HTR2A, IER2, IER3, IFFO2, IFI16, IFRD1, IL11, IL17RA, IL18RAP, IL1R1, IL1RN, IL33R, IL34, IL4R, IPO7, IQGAP2, ITGA3, ITGA4, ITGA6, ITGB3, JADE2, JUN, JUNB, KATNBL1, KCNF1, KCNK13, KCNK3, KCNN4, KCTD11, KIF2A, KITLG, KLF10, KLF13, KLHDC8A, KRT18, LARP4, LBH, LFNG, LIF, LINGO2, LITAF, LRATD2, LRRC32, LRRC8C, LRRC8D, LRRFIP1, LRRN4CL, LYAR, MAFF, MAP2K3, MAP3K20, MAP3K6, MAST4, MAT2A, MDN1, MEDAG, MEGF10, MEOX1, MERTK, MGP, MICAL2, MMP13, MOB3A, MPHOSPH10, MTAP, MTCL1, MTMR10, MYC, MYCN, MYCT1, MYLK2, NAA25, NABP1, NAF1, NAV3, NFE2L2, NFKBIZ, NGEF, NGF, NGFR, NIFK, NIPAL1, NMD3, NMT2, NOC3L, NOCT, NOL10, NOL8, NOL9, NOP2, NOP58, NOPCHAP1, NPTX1, NR4A1, NREP, NRP1, NT5DC3, NUAK2, NUP153, NXPH3, OAF, OSBPL3, OTUD4, OTUD7A, P2RY2, PARD6B, PDK4, PFKFB3, PHC2, PHLDA1, PIM3, PKP1, PLA2G4A, PLAT, PLAU, PLAUR, PLEC, PLK2, PLK3, PLPP3, POLR1B, POLR1F, POLR3G, PPARGC1B, PPM1J, PRKCA, PRKG2, PTGS1, PTGS2, PTPN12, PTPN13, PTPRE, PUS7, PWWP2B, QTRT2, RAB23, RAI14, RAP1GAP2, RASA1, RASA3, RASSF5, RBPJ, RCAN1, RCC1, RCL1, RGS16, RGS17, RGS20, RIN1, RIOK2, RND1, RNF39, ROCK2, RPF2, RRAS2, RRS1, RSL1D1, S1PR1, SDC4, SEMA4B, SEMA6D, SEMA7A, SERPINB2, SERPINE1, SFN, SGK1, SGMS2, SH2D5, SH3RF1, SHISA6, SIPA1L2, SIPA1L3, SLC14A1, SLC16A1, SLC20A1, SLC25A30, SLC25A32, SLC29A2, SLC2A1, SLC2A3, SLC30A4, SLC4A7, SLC7A11, SLCO4A1, SMIM15, SMIM3, SMURF2, SNX9, SOAT1, SOCS5, SOCS6, SOWAHC, SPHK1, SPP1, SPRED1, SPRR1A, SPRR3, SPRY1, SPRY2, SPRY4, SRXN1, SSTR2, ST3GAL1, STC1, STING1, STK40, SYNE3, SYNJ2, TAF4B, TBC1D1, TCIM, TEAD4, TEC, TFPI2, TGFA, TGIF1, TIAM2, TIPARP, TJP2, TM4SF1, TMCC3, TMEM171, TMEM200A, TNFAIP2, TNFAIP3, TNFRSF12A, TNFSF11, TNFSF18, TOMM70, TP53BP2, TRIB1, TRIM16, TRMT10C, TSKU, TSR1, TTC9, TUBA1C, TUBA8, UBASH3B, UGCG, UGDH, UPP1, URB1, URB2, UTP4, VASN, VAV3, VCAM1, VGF, WDR43, WNT7A, ZFP36L2, ZNF697

Column: elife07186s003.xlsx-4hrFGF-FGF-PD_up
Genes (7): AQP5, DUSP1, DUSP10, JUN, MYLK2, NR4A1, UGCG

Column: elife07186s003.xlsx-4hrFGF-FGF-PD_down
Genes (198): ADAM19, ANKH, ANKRD28, APLN, ARC, AREG, ARL4C, ARSJ, BCL10, BHLHE40, CAMK1D, CCN1, CCND1, CCNYL1, CH25H, CHCHD4, CMTR2, CNNM4, CTDP1, CTTNBP2NL, DAPK2, DDX21, DIMT1, DOCK4, DOCK5, DOK1, DUSP4, DUSP5, DUSP6, DYRK3, EAF1, EGR1, EGR2, EGR3, EIF1AX, ELK3, EMP1, EPHA2, EREG, ERRFI1, ETV1, ETV4, ETV5, EVA1A, F2R, F2RL1, F3, FAM110C, FBXO28, FGD6, FHDC1, FHL2, FKBP5, FLRT2, FOS, FOSB, FOSL1, FOXS1, GALNT3, GCNT4, GFPT2, GJB3, GLYAT, GRWD1, HBEGF, HEATR1, HIVEP3, HK2, IER2, IFFO2, IL17RA, IL18RAP, IL34, IL4R, IPO7, ITGA4, JADE2, JUNB, KCNF1, KCTD11, KLF10, KLF13, KLHDC8A, LARP4, LBH, LIF, LRATD2, LRRC8C, LRRC8D, MAFF, MAP3K6, MAST4, MAT2A, MDN1, MEGF10, MEOX1, MERTK, MGP, MPHOSPH10, MTAP, MTMR10, MYCN, MYCT1, NAA25, NAF1, NAV3, NIFK, NMT2, NOC3L, NOCT, NOL10, NOL9, NOP2, NOPCHAP1, OSBPL3, OTUD4, P2RY2, PARD6B, PHC2, PHLDA1, PIM3, PLK3, PLPP3, POLR1B, POLR1F, POLR3G, PPARGC1B, PRKG2, PTGS2, PTPN12, PTPN13, PTPRE, PUS7, QTRT2, RAI14, RAP1GAP2, RASA1, RASA3, RBPJ, RCL1, RGS16, RIOK2, RND1, RNF39, ROCK2, RPF2, RRS1, RSL1D1, S1PR1, SDC4, SEMA4B, SEMA7A, SGMS2, SH2D5, SH3RF1, SIPA1L2, SIPA1L3, SLC16A1, SLC25A30, SLC29A2, SLC2A1, SLC2A3, SLC4A7, SOAT1, SOCS5, SOWAHC, SPHK1, SPRR1A, SPRY1, SPRY2, SPRY4, STING1, TAF4B, TBC1D1, TCIM, TFPI2, TGFA, TIAM2, TM4SF1, TMEM200A, TNFAIP2, TNFSF11, TOMM70, TP53BP2, TRIB1, TRMT10C, TSR1, TUBA1C, UBASH3B, UPP1, URB1, URB2, UTP4, VAV3, VCAM1, WDR43, ZFP36L2, ZNF697

Column: elife07186s003.xlsx-4hrFGF-FGF-LY_up
Genes (78): ADAM19, ANGPTL4, ANKRD28, ARID5A, BDP1, BRINP1, CAMK1D, CCNYL1, CTTNBP2NL, DMP1, DOCK5, DUSP4, DUSP5, DUSP6, EEA1, EGR1, EGR3, EHD4, EMP1, EREG, ETV1, ETV5, F2R, FAM110C, FKBP5, FOSB, GCNT4, HBEGF, HIVEP2, HIVEP3, HOMER1, IFFO2, IL17RA, ITGB3, JUN, KCNK3, KIF2A, KLF10, LIF, NFE2L2, NFKBIZ, NIPAL1, NOL8, NT5DC3, NXPH3, PDK4, PLAT, PLPP3, PPM1J, PRKCA, PTPN12, PTPN13, RAP1GAP2, RASA3, RIN1, ROCK2, SDC4, SEMA7A, SERPINB2, SH3RF1, SIPA1L2, SLC25A30, SNX9, SOCS5, SOCS6, SOWAHC, SPHK1, SPRY2, SRXN1, SYNE3, TBC1D1, TCIM, TNFAIP2, TP53BP2, TTC9, UGDH, VASN, ZNF697

Column: elife07186s003.xlsx-4hrFGF-FGF-LY_down
Genes (82): ADAMTS8, ANKRD1, APLN, ATP1B1, CCN2, CCND1, CHCHD4, CMTR2, CRCT1, DDX21, DHRS9, DKK2, EIF1AX, F2RL1, F3, FGD3, FHDC1, FHL2, FLRT2, FOXN2, GALNT3, GLYAT, GRWD1, HK2, HTR2A, JADE2, KCNF1, LITAF, LRATD2, LRRC8D, MAP3K6, MAT2A, MEOX1, MERTK, MOB3A, MPHOSPH10, MTMR10, MYCN, NAA25, NAF1, NGF, NIFK, NOL9, NOP2, NOP58, PFKFB3, PIM3, PLAU, POLR1B, POLR3G, PPARGC1B, PRKG2, PUS7, QTRT2, RBPJ, RCC1, RCL1, RND1, RPF2, RRS1, RSL1D1, S1PR1, SLC16A1, SLC29A2, SLC2A1, SMIM15, SPRR1A, SPRY1, STING1, TAF4B, TEAD4, TOMM70, TRIM16, TRMT10C, TSR1, TUBA1C, UBASH3B, URB2, UTP4, VAV3, VCAM1, WDR43

Column: elife07186s002.xlsx-1hrComparison-1_hr_FGF_up
Caption: differentially regulated between the 1-hr PDGF and 1-hr FGF samples (Cuffdiff q < 0.1, **Supplementary File 2**)  Expression for all differentially expressed genes (Cuffdiff q < 0.1).DOI: http://dx.doi.org/10.7554/eLife.07186.015
Genes (69): ARC, ARID5A, ATF3, BHLHE40, BTG2, CEBPB, CH25H, CSRNP1, DNAJB1, DUSP1, DUSP10, DUSP4, DUSP5, DUSP6, EGR1, EGR2, EGR3, EGR4, EPHA2, EREG, ERRFI1, F3, FAM110C, FOS, FOSB, FOSL1, FOSL2, GDF15, HBEGF, HES1, IER2, IER3, IER5L, IRF2BPL, JUN, JUNB, KCTD11, KLF10, KLHDC8A, LFNG, LIF, MAFF, MAP3K14, MYC, NAB2, NR4A1, NR4A3, NUAK2, PHLDA1, PIM1, PLK3, PLOD3, PTGS2, RGS16, SDC4, SERPINE1, SERTAD1, SGK1, SLC2A1, SPRR1A, SPRY2, SPRY4, TCIM, TGIF1, TNFSF18, TRIB1, ZFP36, ZFP36L1, ZFP36L2

Column: elife07186s002.xlsx-1hrComparison-1_hr_PDGF_up
Genes (19): ABCD1, ARMCX4, BCORL1, CHST7, EBP, GDI1, HCFC1, IDH3G, KCNJ2, KDM5C, KLF8, MAGEE1, MED12, OGT, PLXNA3, TRAK1, TSPYL2, USP11, ZDHHC9

Column: elife07186s002.xlsx-ComparedToUntreated-1_hr_downregulated
Genes (39): ABCD1, ADAMTS15, AMER1, ARMCX4, BBS10, BCORL1, BRWD3, CAPN6, COL26A1, EDNRA, EGFL6, ELF4, HCFC1, IGFBP3, IGFBP5, KCND1, KCNJ2, KDM5C, KIF26B, L1CAM, LARS2, MAGEE1, MED12, NHS, NRK, PDGFRA, PLXNA3, STARD8, TCEAL5, TMEM35A, TRAK1, USP11, USP9X, ZCCHC12, ZFP14, ZFP3, ZNF174, ZNF35, ZNF454

Column: elife07186s002.xlsx-ComparedToUntreated-4_hr_upregulated
Genes (430): ABL2, ADAM12, ADAM19, ADORA2B, AIG1, ALDH1A3, ANGPTL4, ANKH, ANKRD1, ANKRD28, ANO1, APLN, AQP5, ARC, ARF6, ARHGAP22, ARID5A, ARL4C, ATP1B1, ATP8B1, B3GNT2, B4GALT5, BAZ1A, BCAR3, BCL10, BDKRB2, BDNF, BHLHE40, BLTP3B, BMAL1, BRINP1, BTG3, CAMK1D, CAV1, CAV2, CCDC86, CCN1, CCN2, CCND1, CCNYL1, CD34, CD44, CDK17, CDK18, CEBPB, CFLAR, CHCHD4, CHKA, CLDN4, CMTR2, COQ10B, CRCT1, CTDP1, CTTNBP2NL, CX3CL1, CYTH3, DAPK2, DDHD1, DDX21, DHRS9, DIMT1, DKK2, DMP1, DOCK5, DOK1, DUSP1, DUSP10, DUSP4, DUSP5, DUSP6, DYRK3, E2F6, EAF1, EEA1, EEF1E1, EGR1, EGR2, EGR3, EHD4, EIF1AX, ELAVL2, ELFN1, ELK3, EMP1, ENPP1, EPHA2, EPS8, EREG, ERRFI1, ESF1, ETS1, ETV1, ETV4, ETV5, EVA1A, EXT1, F2R, F2RL1, F3, FAM110C, FAM131B, FAM167A, FAR1, FBXO28, FGD3, FGD6, FHDC1, FHL2, FHL3, FKBP5, FLRT2, FLT4, FOS, FOSB, FOSL1, FOXG1, FOXN2, FOXS1, FPGT, GALNT3, GCH1, GCNT1, GCNT2, GCNT4, GEMIN5, GFOD1, GFPT2, GJB2, GJB3, GLYAT, GNB4, GPATCH4, GPR149, GRAMD4, GREM2, GRWD1, GTPBP4, HBEGF, HEATR1, HECTD2, HES1, HIP1R, HIVEP2, HIVEP3, HK2, HMGA1, HTR2A, IER2, IER3, IER5, IER5L, IFFO2, IFI16, IFRD1, IKZF2, IL11, IL17RA, IL18RAP, IL1RAP, IL1RN, IL33R, IL34, IL4R, IL7, IPO7, ITGA3, ITGA4, ITGA6, JADE2, JUN, JUNB, KATNBL1, KCNAB3, KCNF1, KCNK13, KCNK3, KCNN4, KCTD11, KIF2A, KITLG, KLF10, KLF13, KLF6, KLHDC8A, KRT18, KRT19, LARP4, LBH, LFNG, LGR6, LHX9, LIF, LINGO2, LIPG, LITAF, LRRC32, LRRC8C, LRRC8D, LRRFIP1, LRRN4CL, LYAR, MAFF, MAP2K3, MAP3K14, MAP3K20, MAP3K6, MAST4, MAT2A, MCF2L, MCL1, MDN1, MEDAG, MEGF10, MEOX1, MERTK, MFAP3L, MFSD2A, MGP, MICAL2, MMP13, MPHOSPH10, MTAP, MTCL1, MTMR10, MYC, MYCN, MYCT1, MYLK2, NABP1, NAF1, NCAM1, NDUFAF4, NETO1, NFATC2, NFE2L2, NFKBIZ, NGEF, NGF, NGFR, NIBAN2, NIFK, NIP7, NIPAL1, NOC3L, NOCT, NOL10, NOL8, NOL9, NOP2, NOP58, NOPCHAP1, NPTX1, NT5DC3, NUAK2, NXPH3, OAF, OCIAD2, OSBPL3, OTUD1, OTUD4, OTUD7A, P2RY2, PARD6B, PCDH20, PCGF5, PDGFB, PDK4, PHC2, PHLDA1, PHLDB1, PIM3, PKP1, PLA2G4A, PLAT, PLAU, PLAUR, PLEC, PLK2, PLK3, POLR1B, POLR3G, PPAN, PPARGC1B, PPM1J, PRKCA, PRKG2, PTBP3, PTGS1, PTGS2, PTPN1, PTPN12, PTPN13, PTPRE, PWWP2B, QTRT2, RAB11FIP1, RAB23, RAI14, RAMP3, RAP1GAP2, RAPGEF3, RASA1, RASA3, RASSF5, RBPJ, RCAN1, RCL1, RGS16, RGS17, RGS20, RIN1, RND1, RNF149, RNF39, ROCK2, RPF2, RRAS2, RRS1, RSL1D1, S1PR1, SDC4, SEMA3E, SEMA4B, SEMA6D, SEMA7A, SERPINB2, SERPINE1, SFN, SGK1, SGMS1, SGMS2, SH2B3, SH2D5, SH3RF1, SHB, SIPA1L2, SIPA1L3, SLC14A1, SLC16A1, SLC20A1, SLC25A30, SLC25A32, SLC25A37, SLC29A2, SLC2A1, SLC2A3, SLC30A4, SLC35E4, SLC41A2, SLC4A7, SLCO4A1, SMAD7, SMIM15, SMIM3, SMURF2, SNX9, SOAT1, SOCS5, SOCS6, SOWAHC, SPHK1, SPP1, SPRED1, SPRR1A, SPRR3, SPRY1, SPRY2, SPRY4, SRSF2, SRXN1, SSTR2, ST3GAL1, ST3GAL6, STC1, STING1, STK40, SYNE3, SYNJ2, TAF4B, TAGLN2, TBC1D1, TCIM, TEAD4, TEC, TFPI2, TGFA, TGFB1, TGIF1, TIMM10, TIPARP, TJP2, TM4SF1, TMCC3, TMEM154, TMEM171, TMEM200A, TMEM37, TNFAIP2, TNFAIP3, TNFRSF12A, TNFRSF1B, TNFSF11, TNFSF18, TOMM70, TP53BP2, TPD52, TRIB1, TRIM16, TRIM8, TRMT61A, TSKU, TSR1, TTC9, TUBA1C, TUBA8, TXNRD1, UBASH3B, UGCG, UGDH, UPP1, URB1, URB2, UTP4, VCAM1, VGF, WDR43, WNT7A, ZFP36L2, ZNF697, ZNF703

Column: elife07186s002.xlsx-ComparedToUntreated-4_hr_downregulated
Genes (355): AASS, ABCA1, ABCD1, ABHD14B, ABHD5, ACAA1, ACCS, ACSS3, ACVR2B, ADAMTS1, ADAMTS15, ADAMTS5, ADAMTS7, ADCY1, ADRA2A, AFF3, AGTR2, ALX1, AMOTL2, ANKRD44, APH1B, ARHGEF6, ARHGEF9, ARMCX4, ARMCX6, ARSI, ARTN, ASAP3, ATG16L2, ATOH8, AUTS2, BBOX1, BCL9L, BCORL1, BEND5, BEX1, BMF, BMP3, C11orf87, CA12, CACNB2, CAPN5, CAPN6, CC2D2A, CCN5, CCNB2, CDC42EP2, CDO1, CDON, CELF5, CELSR2, CFAP100, CHST15, CLEC14A, CLMN, CLMP, CLSTN2, CMPK2, CNNM2, CRABP1, CREBL2, CROCC, CUL9, CYB561D2, CYS1, DAAM2, DACT1, DCAF12L2, DENND4A, DHRS3, DIPK1C, DIXDC1, DRP2, DYRK1B, DZIP1L, EBP, EDNRA, EEF2K, EGFL6, ELK1, EMD, ENTPD3, EPHB3, ERG, EXTL1, FAM3A, FAM50A, FAS, FAT4, FBXL7, FGF18, FGFR2, FIBIN, FIGN, FOXC1, FOXO4, FREM1, FRMD3, FRMD4B, FRY, FZD2, FZD8, G0S2, GAB1, GAS1, GDF10, GDI1, GEMIN8, GFRA2, GLI2, GNAI2, GNAZ, GNG8, GPC4, GPR156, GPR173, GPRIN2, GPRIN3, GPX1, GRB14, GRIN3A, GRIPAP1, GUCY1A1, HCFC1, HDAC11, HDAC8, HEMK1, HEXA, HMG20A, HMGCLL1, HSD17B10, HTRA3, HYAL2, HYKK, ID2, ID3, IDH3G, IFIT1B, IGDCC4, IGFBP3, IGFBP5, IGSF10, IL15, INSC, INTS6L, IP6K1, IP6K2, KANK4, KCND1, KCNE4, KCNJ15, KCNJ2, KCTD16, KCTD8, KDM5C, KDM6A, KIF21B, KIF26B, KLF11, KLF15, KLHL13, KLHL18, KLHL29, L1CAM, LAMA1, LAMB2, LARS2, LIMS2, LMCD1, LPAR4, LRP6, LRRC75B, MAFB, MAGED1, MAGEE1, MAGEH1, MAOB, MAP2K6, MAP7D3, MED12, MEF2C, MEGF6, MEGF9, MFAP4, MLH1, MOB3B, MON1A, MPPED2, MRAS, MRGPRE, MTHFS, MTNR1A, MTSS1, MTSS2, MXD1, MXD4, MYD88, MYLIP, MYLK3, MZF1, NAPRT, NARF, NCKIPSD, NDUFAF3, NEIL1, NFIA, NFIX, NHS, NHSL1, NICN1, NKD1, NME6, NOTCH3, NUDT16, NYNRIN, OLFML1, OSR1, P2RY6, P4HTM, PALM3, PALMD, PARP3, PCCB, PDK2, PDZD4, PDZRN4, PEG3, PGRMC1, PHACTR2, PHIP, PIAS1, PIK3C2B, PIK3R3, PIK3R4, PLEKHA7, PLXNA3, PLXNB1, PM20D2, PMP22, POU3F4, PPCDC, PPP1R3C, PRAF2, PRICKLE1, PRKCQ, PRPS2, PRRG3, PRRT2, PRSS35, PTCHD1, PTGFR, PTX3, PYGO1, RAB27A, RAB3IL1, RAB9A, RARB, RASL11B, RASSF4, RBM5, RBP1, RCSD1, RGMA, RIMS2, RIN2, RNF144A, RNF144B, RNF167, ROR1, RSPO2, RSPO3, RTL3, RTL8B, RTL8C, RUNX1T1, SCAPER, SCN2A, SEMA3F, SEMA6C, SERPINB9, SETBP1, SFRP2, SH3TC2, SHISA2, SHOX2, SIX5, SKIDA1, SLC16A12, SLC24A2, SLC25A38, SLC27A3, SLC40A1, SLC7A2, SLC7A3, SLC7A4, SLITRK5, SLITRK6, SMAD6, SMAD9, SNAPC5, SNTB1, SNX33, SPATS2L, ST3GAL5, STAC, STARD8, STAT1, STAT2, STXBP4, SYNPO2, SYT11, TAP1, TBL1X, TBXA2R, TCEA3, TCEAL5, TCEAL6, TCTA, TET1, TIMM17B, TLR7, TMED3, TMEM119, TMEM26, TMEM35A, TMEM86A, TMT1A, TOX, TRAFD1, TRAK1, TSPAN18, TSPAN3, TSPYL2, TSPYL4, TWF2, TXNIP, UBQLN2, UQCRC1, USP11, USP18, VEGFD, VPS13C, VSIR, VSTM4, WDR45, WNT16, WSCD2, XKR5, YPEL2, ZC2HC1C, ZFR2, ZNF395, ZNF423, ZNF467, ZNF579
